Paper: PMC8834356
Source: Rummagene, which extracts columns of genes from supplementary tables. Genes are given as human symbols even where the study used another organism, and not in the table's order.

Column: cancers-14-00820.nxml--Specimen
Caption: which IDC-P was identified in association with low grade (Gleason score 6) PCas [63] (**Table 1**)  Overview of the study [63] describing IDC-P without associated invasive carcinoma in radical prostatectomiesActivating SNV (PI3K/MAPK pathways)PTENCNAProtein lossOther SNV (DNA repair genes)FOXA1SPOPMYCTP53CHD1TSC2Chr. 8 (8p)Protein overexpression
Genes (6): BLOC1S3, MSH2, MSH6, TP53, PTEN, PODXL
